Paper: PMC6597578 (part 3 of 3)
Source: Rummagene, which extracts columns of genes from supplementary tables. Genes are given as human symbols even where the study used another organism, and not in the table's order.

Column: 41523_2019_113_MOESM2_ESM.xlsx-SupTab11_LobSig_vs_other_sig-Supplementary_Table_11_Commonality_of_LobSig_genes_with_other_signatures_shared_genes_in_red_number_genes_shared_in_blue
Caption: level gains seen on 1q, 8q, 11q and 16p; and deletions on 1p, 6q, 8p**2**  Supplementary Tables
Genes (175): RECQL4, TSPAN17, PIP5K1C, PBX1, ANKRD12, RPL34, MAMDC2, BIK, HOXD12, ZBTB17, WBP4, OXA1L, HACD1, DNAH7, CKAP2L, ARID4B, ZNF341, MKNK2, CDC20, APRT, SPC24, SRFBP1, DPT, TMEM14C, NVL, ZNF148, PPP2R1A, ATOX1, CLEC16A, PLSCR4, PLK1, CCDC60, ARMCX2, CHMP1B, EBPL, CDCA5, SELENON, MXD1, LPGAT1, CHST1, DYNC1H1, VPS4B, DDX3X, ZNF562, PNMA3, RYBP, DTWD1, FCER1A, NR2C2, TEKT3, AP2S1, FGF23, WDR18, ATXN3, WTIP, SCARA5, ESD, MIDN, RERG, RPL38, STIL, WDR24, KRT15, CENPM, TUT7, NAT14, ACKR1, PRC1, L2HGDH, ZDHHC24, PRKRIP1, TDG, PGP, AP2M1, SYCP2, TSPAN7, AKT1, TGFBRAP1, BIRC5, KLRB1, RAD54L, UBE2C, POLQ, RABIF, SMYD4, HNMT, MGP, PAFAH1B3, THAP11, HOXC9, MFAP4, ZNF319, DNA2, TSHZ1, ATP6V0C, CEACAM5, SUSD3, F3, RNF135, ATP5F1A, RDX, POC1A, MITD1, CCNB1, F12, GTF3C1, CDCA2, KIF2C, POLD1, FBN2, VDAC3, DCBLD1, UHMK1, PLXNA3, EMC9, TUBB4B, TMEM60, MYC, YTHDF1, SLC30A4, ARL2BP, OSTC, SMAD4, LAMTOR3, CCDC59, FOXM1, BRD3, E2F2, SMIM11, PTBP1, SLC2A12, BAG6, CNOT3, MORC2, PCDH17, ANXA5, AUNIP, SAE1, LMNB2, ACTR1A, TLE5, NTNG1, HES6, DPM1, RWDD3, ACER3, ZFP36L2, IRS2, CENPF, SFRP1, INO80C, ATG4A, CAVIN2, MED30, PDGFD, ASF1B, GFUS, GPC5, PKMYT1, SLC44A1, LIN9, GDI1, S100P, STK11IP, RPP25, CXCL12, MXD3, CDC25C, CDO1, FOXD4, ISCU, ATG12, SNCA, REXO1, DET1

Column: 41523_2019_113_MOESM2_ESM.xlsx-SupTab11_LobSig_vs_other_sig-Unnamed_1
Caption: level gains seen on 1q, 8q, 11q and 16p; and deletions on 1p, 6q, 8p**2**  Supplementary Tables
Genes (16): BCL2, MMP11, ESR1, MYBL2, ERBB2, BIRC5, BAG1, CCNB1, MKI67, CD68, CTSV, AURKA, SCUBE2, GRB7, GSTM1, PGR

Column: 41523_2019_113_MOESM2_ESM.xlsx-SupTab11_LobSig_vs_other_sig-Unnamed_2
Caption: level gains seen on 1q, 8q, 11q and 16p; and deletions on 1p, 6q, 8p**2**  Supplementary Tables
Genes (57): GPX3, GRIA4, KCNIP2, LVRN, FFAR3, ALDH1L1, RDH5, ITIH5, COL17A1, ECRG4, KY, CLXN, MIA, KLHL13, G0S2, LIPE, STAC2, PLP1, SLC27A6, CNTFR, DLK2, SLC19A3, LPL, FAT2, CRYAB, VEGFD, PDE3B, PI16, SCN4A, CHRDL1, FABP4, SFRP1, ADH1B, CLDN19, KLB, NKPD1, BBOX1, MEOX1, PCOLCE2, CAPN6, CD300LG, STX11, TNMD, HIF3A, PAK5, TMEM132C, GFAP, LGR6, SCARA5, ADH1C, TP63, S100B, PFKFB1, PIK3C2G, SOX10, TNXB, KLK5

Column: 41523_2019_113_MOESM2_ESM.xlsx-SupTab11_LobSig_vs_other_sig-Unnamed_4
Caption: level gains seen on 1q, 8q, 11q and 16p; and deletions on 1p, 6q, 8p**2**  Supplementary Tables
Genes (183): COX7B, TUBA1A, CDKN3, MCM4, NCAPH, UBE2C, TMPO, PDSS1, BIRC5, MRPL15, IFT88, SESN1, PRC1, CENPA, STAT5B, UBE2S, NBR1, CHEK1, DSN1, AASS, TXN, DIXDC1, BBS1, MIS18A, KIF2C, KIF13B, CRY2, TUBA1B, H2AZ2, HMGB3, BUB1, SLC24A1, KIF15, MAD2L1, CENPF, ELOC, NEK2, XPOT, SNRPG, TROAP, HMCES, LTBP3, DDX39A, MPHOSPH8, CCNA2, ORMDL2, RAD54B, CENPN, TRIP13, SNX1, CCNB1, BLM, EZH2, DZANK1, SIRT3, CENPE, JPT1, H2AZ1, ASPM, TTK, CENPI, LAMB2, MKI67, H4C2, SHMT2, AURKB, AURKA, TBC1D17, AKAP11, HCCS, RAD51, PFDN6, PLK1, JMJD6, TOP2A, MCM10, CX3CR1, NYNRIN, NUTF2, SNRPF, DLGAP5, NUP93, OIP5, CKS2, CDC25A, MCM3, E2F1, RNASE4, POLQ, UBE2N, RRM2, CMC2, CDK2, GTPBP4, QPRT, ESPL1, HMMR, PSMD12, BYSL, NCAPG2, MYBL2, SNRPC, PTTG1, LMNB1, TUBA1C, MRPS17, EXO1, TIMELESS, TIMM10, FOS, CEP55, ARHGEF12, DEAF1, LAGE3, RFC4, DYNC2H1, VRK1, RNASEH2A, TPX2, TPT1, PSMA7, NF1, CDC45, NDC80, FEN1, ITCH, TOMM70, NME5, KPNA2, NUSAP1, DONSON, KIF14, CCT5, RACGAP1, CCNE2, CRTC3, STMN1, CDC20, MRPL12, KIF11, BBOF1, CENPU, KIFC1, WDR19, MCM2, CASP9, APOBEC3B, ECT2, KIF20A, NME1, STIP1, GTSE1, RUNX1, CDCA3, KIF4A, CYBRD1, MELK, SYNC, ZNF395, SLC52A2, SLC7A5, CTDSP1, NUDT1, SMARCA2, CDCA8, GMPS, RGPD8, SPAG5, BUB1B, ZWINT, CCNB2, PKMYT1, FBXO5, CIRBP, RAB5IF, MCM6, POLR2K, TACC3, DSCC1, TXNRD1, DNAJC9, STARD13, FOXM1

Column: 41523_2019_113_MOESM2_ESM.xlsx-SupTab11_LobSig_vs_other_sig-Unnamed_5
Caption: level gains seen on 1q, 8q, 11q and 16p; and deletions on 1p, 6q, 8p**2**  Supplementary Tables
Genes (59): MS4A7, ALDH4A1, PITRM1, NMU, UCHL5, CCNE2, STK32B, ZNF385B, NUSAP1, ORC6, GSTM3, TMEM74B, CCN4, EBF4, GNAZ, DCK, NDC80, DHX58, EXT1, AP2B1, MTDH, RUNDC1, MELK, MCM6, FGF18, CENPA, EGLN1, IGFBP5, RTN4RL1, PALM2AKAP2, FLT1, ECT2, GMPS, QSOX2, BBC3, FBXO31, ECI2, CDCA7, TGFB3, DIAPH3, CDC42BPA, PRC1, CMC2, SERF1A, TSPYL5, PLAAT1, ESM1, DTL, OXCT1, COL4A2, LPCAT1, GPR180, MMP9, MSANTD3, RFC4, RAB6A, ADGRG6, SCUBE2, SLC2A3

Column: 41523_2019_113_MOESM2_ESM.xlsx-SupTab11_LobSig_vs_other_sig-Unnamed_6
Caption: level gains seen on 1q, 8q, 11q and 16p; and deletions on 1p, 6q, 8p**2**  Supplementary Tables
Genes (50): KRT17, EGFR, CDH3, MIA, CDC20, CDC6, FOXA1, GRB7, KRT5, KRT14, ACTR3B, NDC80, MKI67, BIRC5, ANLN, MYBL2, NAT1, FGFR4, CXXC5, EXO1, PHGDH, CENPF, MAPT, UBE2C, CEP55, KIF2C, BCL2, BAG1, MELK, PGR, GPR160, ORC6, BLVRA, RRM2, PTTG1, MMP11, MLPH, ESR1, SLC39A6, FOXC1, SFRP1, TMEM45B, ERBB2, NUF2, CCNB1, CCNE1, MDM2, MYC, UBE2T, TYMS

Column: 41523_2019_113_MOESM2_ESM.xlsx-SupTab11_LobSig_vs_other_sig-Unnamed_8
Caption: level gains seen on 1q, 8q, 11q and 16p; and deletions on 1p, 6q, 8p**2**  Supplementary Tables
Genes (47): SPDEF, MAGED2, DYNLRB2, XBP1, KDM4B, TFF3, CA12, SLC22A5, SLC7A8, DACH1, CXXC5, ANXA9, SLC39A6, FOXA1, MAPT, FBP1, SLC44A4, FSIP1, SCUBE2, ACADSB, P4HTM, NAT1, CMBL, AGR2, ABAT, MYB, CELSR1, GREB1, ATOSA, ERBB4, MLPH, CAPN8, DEGS2, THSD4, AR, CCDC170, AGR3, DNAJC12, ESR1, SIDT1, TTC39A, TBC1D9, TFF1, DNALI1, CLSTN2, PRR15, GATA3

Column: 41523_2019_113_MOESM2_ESM.xlsx-SupTab11_LobSig_vs_other_sig-Unnamed_9
Caption: level gains seen on 1q, 8q, 11q and 16p; and deletions on 1p, 6q, 8p**2**  Supplementary Tables
Genes (95): PTTG1, NCAPH, PARPBP, ESPL1, ECT2, CDCA3, BUB1B, SACK1D, HELLS, ORC1, MCM10, ASF1B, CDCA5, GTSE1, DEPDC1B, SHCBP1, CENPK, PBK, ASPM, PRC1, TTK, MKI67, PLK1, DTL, CDC25C, CDKN3, KIF18A, SPC25, E2F8, NCAPG, CENPN, MND1, BIRC5, RACGAP1, CENPE, TK1, KIF23, CHEK1, NDC80, MTFR2, UBE2C, KIF20A, CDK1, CDC20, FEN1, CDC45, KIF15, FOXM1, CENPW, DLGAP5, CENPL, BUB1, EZH2, RAD54L, CEP55, CDCA2, UBE2T, CDCA8, ZWINT, TRIP13, NUSAP1, OIP5, KIF11, MASTL, RRM2, CENPF, HJURP, KIF4A, KPNA2, TOP2A, NEK2, TPX2, AURKB, HMMR, AURKA, KIF14, SGO2, FBXO5, KIF2C, RAD51AP1, CCNA2, PIMREG, NUF2, SMC4, CENPA, MYBL2, TACC3, EXO1, CCNB1, SPAG5, ANLN, CCNB2, MELK, STIL, MAD2L1

Column: 41523_2019_113_MOESM2_ESM.xlsx-SupTab11_LobSig_vs_other_sig-Unnamed_10
Caption: level gains seen on 1q, 8q, 11q and 16p; and deletions on 1p, 6q, 8p**2**  Supplementary Tables
Genes (346): POLQ, KIF11, RAB5IF, AK5, CCNB1, STMN1, PAICS, KIF23, SNRPF, SMOC2, POLA2, TROAP, TICRR, DERL1, TBC1D7, RNFT2, CCNB2, LDB2, GMPS, CTSV, PIMREG, RGS5, MKI67, CDCA8, UBE2S, GNG11, RECQL4, PSMB2, SPAG5, PIF1, ABCA8, NUP205, MRPS17, MTDH, DNAJC9, CRIM1, RUNX1T1, RFC4, TGFB3, SPC24, CDC6, FLRT2, DST, NOL11, PTDSS1, PTTG1, DSCC1, BLM, HNRNPA2B1, CDKN3, DNMT1, KNL1, HMGA1, ACOT7, EXO1, FEN1, TUBA1B, DLGAP5, CKS2, PROS1, SKA3, LAGE3, FRZB, CKAP5, FANCA, PKMYT1, BUB1, CENPF, MTFR2, MTFR1, DTL, XPO1, LRRC17, XPOT, PBK, SMC4, CKS1B, MTERF3, IQGAP3, POLE2, SNRPG, LHFPL6, ELOC, CENPK, CALCOCO1, RAD54L, CCNA2, SETBP1, TGFBR2, PCNA, RMI2, SLIT2, OIP5, ENY2, MCM4, ECT2, KIF18A, C7, TOP2A, LMNB2, SRPK1, CCNE2, HELLS, E2F8, NOP56, LMNB1, TTK, MCM2, GEM, PSMA7, RUMY1, ATAD2, PFDN4, PUF60, FXYD1, BORA, RBMS3, MFAP4, H2AX, CHEK1, KIF20A, SH3D19, ZBTB20, KNTC1, GMNN, AURKA, CEP55, MYBL2, CCT6A, COX5A, ADH1B, NTN4, LAMA2, ADRM1, KIF2C, DIXDC1, TK1, ECM2, FBXO5, DIAPH3, TYMS, PDSS1, PSMD2, MCM3, CD302, DCN, CENPW, HTRA1, PDGFRL, MIS18A, DNMT3B, PSMD12, NEK2, PARPBP, UBE2T, TAF4, RNASEH2A, UHRF1, GINS2, TPI1, FRY, NDC80, BIRC5, NCAPG, ACKR1, SFRP4, LRR1, NUSAP1, VRK1, SLC7A5, HMGB2, ESPL1, RAD51AP1, SAC3D1, NUF2, NUDT1, CENPU, FANCI, POC1A, KIFC1, TOPBP1, NOP16, CDCA3, RAD51, SHCBP1, RECK, CDC7, CHAF1B, ZCCHC24, MRPL13, MCM10, HMMR, KPNA2, ADRA2A, AQP1, RACGAP1, CDC25B, ITGA7, CSE1L, PRC1, SS18L1, DPM1, FBLN1, CDCA5, SLBP, PNPT1, DCAF13, GGH, ESRP1, OGN, ASPM, TMEM97, KIF4A, LIG1, ANLN, DPT, FANCG, CMC2, CCT5, CYRIB, GTPBP4, MRGBP, HPRT1, HNRNPAB, PRIM1, RNASE4, NCAPG2, CYBRD1, RAE1, RBM38, CENPM, AURKB, NTRK2, TPX2, JAM2, LRP8, TUBG1, H2AZ2, PSMD14, UBE2C, ZWINT, KIF14, LPAR6, CENPN, UCK2, PCLAF, PDZRN3, CENPE, YTHDF1, CCNE1, UNG, KNSTRN, MAD2L1, ACTL6A, TRIP13, MCM6, EBP, NCAPH, NELFCD, WDHD1, JPT1, LAMB2, CRY2, ALYREF, CDC45, DDX39A, CNIH4, ASF1B, ORC6, PLK4, TNS2, RRM2, PLSCR4, SPC25, CBX7, MELK, DBF4, CENPA, GTSE1, MND1, SPRY1, OSBPL2, DEPDC1, EZH2, OMD, KIF15, STIL, LAPTM4B, SNRPD1, TCF4, HDGF, SQLE, SACK1D, SPARCL1, CSTF1, GPSM2, CXCL12, HMGB3, CABLES2, PSRC1, ARL6IP1, FOXM1, CDC25C, RAB22A, CAV1, TACC3, BOP1, APOBEC3B, CDC25A, ZBTB16, SMS, PLK1, NUP155, MTHFD2, CCDC167, CD34, BUB1B, PSMA6, BYSL, CTPS1, RAD54B, DEPDC1B, SNRPA1, CDT1, DSN1, RAI2, IGF1, DONSON, SNRPC, CDC20, PLPP3, FMOD, TOMM40, DTYMK, FIRRM, PDGFD, UBE2V2, CKAP2, COL14A1, POP7, TBC1D31, E2F1, H2AZ1, TIMELESS, FCER1A, MYH11

Column: 41523_2019_113_MOESM2_ESM.xlsx-SupTab15_LobSig_Low_Vs_High-Unnamed_8
Caption: level gains seen on 1q, 8q, 11q and 16p; and deletions on 1p, 6q, 8p**2**  Supplementary Tables
Genes (167): PIP5K1B, PSKH1, CDH1, MAPK6, NTRK1, BIRC6, TTBK1, TRPM6, NCOR1, JAK1, PDE4DIP, CAMKK2, TP53, AKT3, MAP2K3, KALRN, BRCA1, USH2A, MUC16, PAK4, CSF1R, PAK5, ACVR1C, KMT2C, FGFR3, PRKCQ, ASXL2, SF3B1, MAP3K19, THSD7A, TG, PRAG1, KMT2D, MAGEA8, EGFR, PIK3CA, STK11, ROS1, SYNE1, MAPKAPK3, PXK, CDC42BPA, MYH9, MTOR, KRAS, RAC1, NRG3, CDK17, SMAD4, DAPK1, MAP2K4, MYO3B, APC, LIMK2, BMPR1A, ALPK3, NF1, ALK, ABL1, GAB1, EPHB1, RELCH, ESR1, STK32B, ULK1, GATA3, NCOA3, TTN, PRKCD, MLKL, IRAK4, SBK2, SRPK2, PDK4, RB1, MAP3K10, CDK13, RNF220, PKLR, ALPK2, NCOR2, TAF1L, USP9X, STK33, STK26, BAP1, CAMK2G, SMARCC2, THADA, TYK2, TRPM7, IP6K2, PNCK, TEK, PPP2R2A, OXSR1, BUB1, PRKCI, ATR, NPNT, PRKD1, CCND3, FANCD2, LMTK2, PI4KB, BRD2, NOTCH1, HIPK4, PTPRD, WNK4, RYR2, MAP3K1, STK32C, PRKCZ, DGKA, MARK3, HERC2, MAP3K11, FES, USP28, PTEN, MAPK9, AFF2, TRIO, ERBB4, ULK4, ZFP36L1, COQ8B, CDK10, LAMA2, FLT4, NEK10, AKT1, DYRK2, HIPK3, EPHA10, PIK3R1, HIPK2, PRKCE, PIP5K1C, MAP2K7, CLK3, SRPK3, ERBB3, ARID1B, OR6A2, ERBB2, DNAH2, OBSCN, CHEK1, AHNAK2, PIK3CG, NF2, UTRN, AGMO, MAP3K2, ULK2, TBCK, MAP3K9, TNNI3K, BRSK2, BRD4, TBX3, GRK2, CHD3, ADCK5, BRCA2
